Gene lists read by software from the paper's tables and supplementary files (Rummagene). Names were converted to human gene symbols, whatever the organism studied; row order is not kept.

Genes (20): ALK, MET, AKT1, CTNNB1, PDGFRA, SMAD4, KIT, EGFR, BRAF, RB1, RET, VHL, KRAS, ROS1, PIK3CA, APC, TP53, NRAS, PTEN, CDKN2A
Column: cancers-17-03500.nxml-Table_1-Gene

Paper: PMC12607717
